Paper: PMC11199688
Source: Rummagene, which extracts columns of genes from supplementary tables. Genes are given as human symbols even where the study used another organism, and not in the table's order.

Column: Table1.DOCX-1-mRNAs
Genes (12): HOXA10, VSTM4, SHE, OLFM4, HMCN1, GEM, TMEM178B, ZNF208, IQSEC3, SEMA5A, PPARGC1A, ELAPOR2

Column: Table6.XLSX-Sheet1-id; Table6.XLSX-Sheet1-Name
Genes (37): HLA-DQB1, CD68, UBQLNL, VWDE, PPARGC1A, ITGA1, CLEC4F, SPACDR, UTS2B, ZNF208, TRIM64B, CYP2F1, ELAPOR2, HOXA10, DDX11, TMEM255A, HYDIN, USP50, GEM, DDTL, SCN4A, RAB40AL, SHISA4, HLA-DQA1, IQSEC3, COL26A1, TCF7L1, ZNF667, ZNF135, OLFM4, MYO16, GDF15, RNF17, B4GALNT3, RSPO4, CORO2B, MUC19

Column: Table12.XLSX-Sheet1-Sample
Genes (58): RAB40AL, CYP2F1, KCNJ12, MYL4, CORO2B, NTSR1, SEMA5A, OLFM4, NRCAM, TMEM178B, CMTM8, IQSEC3, UBQLNL, SCN4A, HOXA10, ZNF667, SHISA4, DNAI3, C8orf88, SHE, FREM1, HLA-DQA1, HYDIN, ZNF135, VWDE, CLEC4F, B4GALNT3, GCOM1, MYZAP, HMCN1, UTS2B, NPIPB6, SPACDR, RSPO4, MYOM2, FBXO43, COL26A1, TMEM255A, HLA-DQB1, TRIM64B, MUC19, RNF17, PPARGC1A, VSTM4, DDX11, TCF7L1, CRLF2, TKTL1, GDF15, ELAPOR2, USP50, MYO16, GEM, CD68, ZNF208, ITGA1, CA6, DDTL

Column: Table7.XLSX-Sheet1-id; Table7.XLSX-Sheet1-Name
Genes (21): TMEM178B, CRLF2, FREM1, C8orf88, FBXO43, VSTM4, CA6, DNAI3, CMTM8, GCOM1, TKTL1, MYL4, MYZAP, KCNJ12, NTSR1, NPIPB6, MYOM2, SEMA5A, HMCN1, SHE, NRCAM
